Paper: PMC7099013
Gene lists read by software from the paper's tables and supplementary files (Rummagene). Names were converted to human gene symbols, whatever the organism studied; row order is not kept.

Column: 41598_2020_Article_62345.nxml--Immunophenotype
Caption: or β expression with IP markers was carried out and is outlined in Table **3**  Topo IIα and IIβ expression by immunophenotype markers of 186 treatment-naïve adult non-M3 AML patientsMeanCD2CD4CD7CD11ACD11BCD11CCD13CDw14CD15CD16CD18CD19CD33CD34CD44CD54CD56HLA-DR
Genes (15): ANPEP, CD19, CD2, CD33, CD34, CD4, CD44, CD7, FUT4, ICAM1, ITGAL, ITGAM, ITGAX, ITGB2, NCAM1
